Paper: PMC7526052
Gene lists read by software from the paper's tables and supplementary files (Rummagene). Names were converted to human gene symbols, whatever the organism studied; row order is not kept.

Column: v1.xml-Table_1-Genes
Genes (7): ARID1A, MDM2, PIK3R1, ARID1B, NFKB1, PTEN, PIK3CA
